Source: Rummagene, which extracts columns of genes from supplementary tables. Genes are given as human symbols even where the study used another organism, and not in the table's order.

Genes (8): IFI27 FCRLA TTC3 PAX5 XK CA1 MS4A1 HBD
Column: ijms-14-16943-s001.pdf-0-Gene_symbol
Caption: study showed a significant upward trend of IFI27 expression during EBRT (p < 0.001). **Table S1**

Paper: PMC3759944
